Paper: PMC2879340
Source: Rummagene, which extracts columns of genes from supplementary tables. Genes are given as human symbols even where the study used another organism, and not in the table's order.

Column: v1.xml-Table_1-ID
Genes (22): CA9 PNMA2 CA1 CA3 CA10 CA11 GATA4 CA2 MYH6 PNMA1 CA12 CA4 CA7 CITED2 ACTC1 PNMA3 CA6 TLL1 CA8 CA5A PNMA6A TBX20
